Paper: PMC11304138
Source: Rummagene, which extracts columns of genes from supplementary tables. Genes are given as human symbols even where the study used another organism, and not in the table's order.

Column: tlcr-13-07-1695.nxml-Table_1-Histology_molecular_status
Genes (6): ALK, BRAF, EGFR, ERBB2, KRAS, MET
